Source: Rummagene, which extracts columns of genes from supplementary tables. Genes are given as human symbols even where the study used another organism, and not in the table's order.

Genes (11): PAX6 HOXB5 NKX2-2 OTX2 GAPDH HOXA4 NKX6-1 HOXC4 OLIG2 HOXC5 SOX2
Column: SCT3-7-806-s002.docx-0-Gene
Caption: were processed according to the manufacturer's directions using a Total RNA Purification Kit (Norgen Biotek—Cat#**1**)  Supplemental Table S1: TaqMan probes for q‐PCR Supplemental Table S2: Antibodies used in this study  Click here for additional data file

Paper: PMC6216444
